Paper: PMC10036556
Gene lists read by software from the paper's tables and supplementary files (Rummagene). Names were converted to human gene symbols, whatever the organism studied; row order is not kept.

Column: 41467_2023_37427_MOESM4_ESM.xlsx-Fig_5-Unnamed_39
Genes (10): C2 C3 C4A C5 C6 C7 CD1A CD4 NSUN2 SLC25A5
